Paper: PMC11584401
Source: Rummagene, which extracts columns of genes from supplementary tables. Genes are given as human symbols even where the study used another organism, and not in the table's order.

Column: 43018_2024_831_MOESM2_ESM.xlsx-Supplementary_Table_S1A-Symbol
Genes (2045): UGDH CMKLR2 ZBTB42 ANGPTL1 ID4 KLHL5 GPX3 TEK GART EVPL SLC1A3 NBPF8 CAVIN1 RGMA MALL PTP4A3 CASR SLC3A2 SERPINF1 CD7 ENPP3 UBE2Q2 KCTD12 HDAC9 EPB41L3 PYGO1 PRPS2 MYLIP NCKAP1L PHLDA3 AZGP1 TLR10 WDR75 ABCA9 APOLD1 PIK3CG OMD ZNF626 KANK3 SCARF1 SV2B ERAP2 SLC6A6 DGKE EVI2A ADD2 BSPRY NIN PIGQ KRT6A CCBE1 SEMA3E NRP2 GPNMB POU2AF2 ADRA1A NTRK3 SPEG GMPR DPY19L1 PADI2 SPARCL1 BACE2 DTX1 CMA1 FGGY GID4 LTF TIE1 MEIS1 LURAP1L ZNF385A CCL19 GXYLT2 CD36 ADCY7 MAF F13A1 GPT SERPINA1 PIK3AP1 FCRL4 GALNT15 RASL12 CORO2B MIER1 GIMAP4 NFKBIL1 RCC1 TMEM131L HPN STAB2 NHLRC1 IL21R ADAMTS1 SNCG CNR2 IL7R CMBL NPDC1 SYN2 SLC35E4 RPH3AL COL4A3 LMO2 HMCN2 DDB2 CCL23 STX2 SLC22A3 MATCAP2 TMEM185B FYN AJUBA TNFSF15 GADD45B VAMP1 XKRX PTK2B GPM6A TRIP10 NLRC3 PECAM1 NRN1 MRPS2 RFTN1 LHFPL7 NRBP2 HSD11B2 TCF21 LPAR1 BSN DOCK2 CXCL8 EIF4EBP1 ATP1A3 GRM8 SHC2 CAMK4 KLRD1 GLB1 IYD ADAMTS15 NOVA1 FSTL4 PELI1 SHF CALCOCO2 STEAP4 MYO5A TNFSF9 ANGEL1 WDR46 PDZRN4 FARSA THNSL2 IRF4 PSMA5 TWIST2 MAP3K14 MTHFD1L KIAA0408 GRAMD4 ZNF91 GLB1L2 CPEB1 ASCL2 MYH11 FPGS MYOT MYL9 CD79A EREG MYBBP1A MMP7 INTS13 ENPP1 HOXB9 WDR12 SERPINB9 CAVIN2 ITGAM MLEC RIPK2 TRPS1 SPART CLEC10A TUBB4A THBS2 SRD5A3 CDK5R1 S100A11 ZNF154 NKX2-3 WNT9A DSEL MSRB3 EMC10 CLEC9A EOMES WIPI2 SRPX LY6G6F-LY6G6D PILRA TCIM KYAT3 LRRK2 CLEC1A LHFPL6 ADH4 NDN PRR7 LRRC4B CDH19 DDX31 FZD3 GFRA2 PKHD1L1 FMO4 RHOBTB3 DTNA PGAP1 LSP1 RSPO3 FZD4 GPSM2 FAM107B UGT2A3 KLF9 LRRC36 CNPY2 GJB4 C2CD4A ABCB11 PMEPA1 SLC9A9 PDLIM3 WNT10B PLA2G4D GPR18 DCAF13 CORO1A CHMP4C C7 CHST7 INSM1 EPDR1 NPR1 NEGR1 DOCK3 SOX10 SYNE3 TENT5C CORO2A ACSL5 PCOLCE CR2 CTPS2 KLHL6 RBMS1 FMNL3 NDRG1 GLIPR2 FCGR2C FDCSP SETBP1 FZD1 SRPK1 LRP8 PSRC1 WSCD2 PIP4K2A CNTN1 RHOJ GRIK2 ETS1 SERPINE2 PLXNB1 MAPK8IP2 SLC6A9 MLST8 RNF43 NBPF26 UGCG ABI3BP ANO5 IQCE BAIAP2L1 KRT18 PLCL1 MAPT KLHL4 SBF1 OVOL2 DTX2 DDX56 POU2F2 MCTP1 SLC7A14 ZNF257 SYNPO2 EPHB3 MIER3 DUOXA1 DDRGK1 EFS PEG10 MTCL3 LYST GSPT1 UTP4 ADGRA2 ITGA2 EEF1E1 NRXN1 PYCR3 CHRM2 ADCY2 MAP1A KCNAB2 DYRK4 UCHL1 DUSP18 CCDC88A PDLIM2 MAP7D2 FOXA3 NMUR1 SPIN4 OSR1 RNF152 SCARA5 DOCK8 SLCO4A1 PTRH2 NEFM AP1M2 PARP15 PLEK TNFRSF10C HEY2 CPXM2 PRSS23 DNAJB5 TRPC6 ATG101 PROX1 RNF39 ARID3A CYP1B1 ARMCX1 SLC22A11 FCRL3 SLIT3 PLS1 EIF4A1 DMD TMEM123 CYBRD1 SLC4A8 CSTPP1 NLRP9 NFE2L3 JAM2 AIM2 PLEKHO1 ADAMTSL4 PRICKLE1 COQ8A ZBTB5 PLIN4 AXIN2 SLC39A10 RAB25 MBIP SLC7A11 GABBR1 ACHE CD1D PLEKHB1 SLFN11 SIGLEC1 ERP27 ACKR1 OLFM4 ZDHHC1 ZNF853 PDE5A NOMO2 NOX1 HLA-DOA SPATA12 VIT HSP90AB1 GIMAP5 TOMM20 NCCRP1 NUGGC CFP LPXN SMARCA1 HOMEZ ABCA3 CCL24 STAP1 JAK3 MRC1 CAP2 PCSK2 IQGAP2 CFAP263 QPCT IER5L SFXN1 SASH1 IPO4 NTN1 PIM1 CNTN2 KLK10 CASP7 SLC43A2 MYH10 BNIP2 RASAL3 LRRC8C TPD52L1 SLC12A2 LILRB1 POLR1D APBB1IP SLC7A6 CADM2 CCDC69 RASSF2 C1orf198 PPP2R2B ECRG4 EXOSC4 AKT3 MYLK ZG16 LZTS3 IRF5 SLIT2 ATP9A LAT2 RCSD1 RDX CYP4B1 STX18 HOXB2 BAX IFT22 ACTA2 FLNA CACNA2D2 ICA1 ZMAT1 TRAF3IP3 PRMT5 KAT2B FCN1 FGFR1 TMPRSS3 SLC7A5 LRRC8E SYNM ADAM33 ZNF730 UBASH3A NPTX2 GAB3 RNASE1 GALNT13 OASL TAMALIN FCAMR CACNA1H CXCL13 NRP1 BICDL2 STARD9 TMED6 RPS6KA6 NHSL2 SLC20A1 PI16 IL10RA COL25A1 CFD ANKRD44 IFFO1 KLF4 PLEK2 CCNB1IP1 ZNF418 GASK1A PLP1 NGFR PLIN2 BCHE METRNL TRIT1 BBC3 RUVBL2 TMPRSS13 PAWR ZEB2 NUDT4 MARCHF1 NPM1 SDC2 BOC ZFHX4 VWA2 NLRP1 PCED1B LARP6 POPDC2 ZNF552 PALM TLR6 CCN5 ART4 ENC1 PDE8B NFATC1 TRIP6 STK32B SNAP91 KRT75 NCAM2 PPA1 MFNG DMXL2 CD248 CPNE1 DISP2 BID FBLN2 TUBB3 GRIN2D YIPF2 ID3 KRT20 FERMT1 RFTN2 SCN2B LGI1 TARBP2 TGFBI MSX1 SHISA5 TRAF1 HIBADH CFL2 CAPN6 SLC23A3 TBC1D9 AR SCN7A WIPF3 SH2D1A XKR4 HOXA9 PACSIN2 PRMT3 AFAP1L1 RGS11 ATRNL1 PCK1 SPTBN2 TG FBLN7 GOLGA8A ZNF727 SGK1 RBMS3 GALNT6 RRP9 CYP39A1 CSTF1 CPT1A WDR17 SLC22A17 CCL20 ALDH7A1 CCDC80 ALDH1B1 CD40LG CCT2 IMPDH2 FASTKD4 GRIK5 FAM13C TNFRSF6B CDH3 SLC29A3 TRERF1 PDK4 DUSP5 NOL3 WDR72 ADARB1 PAPSS2 NEXN PPM1H PGD NNAT ZBTB18 ST6GALNAC3 CNN1 SYPL1 TEF EXOC3L4 GALNT16 ABCB5 FRMD6 RGS1 ZNRF3 BAALC C2CD2L KIAA1549 SPIB TAGAP SMAD6 CRIPTO TMEM170A ARHGAP42 CD79B MMP10 IGFBP3 MARCO RNF180 MYBPC2 GHR C6orf132 PHLPP2 HLA-DOB DACT3 MPZ DNAAF11 ROBO3 TRIM36 GK CAMSAP1 MXI1 GPCPD1 SLITRK3 CEP76 KAZALD1 ORMDL2 TLR8 TMOD1 PXK PTPRCAP TESC SRSF8 NLGN3 P2RX1 HVCN1 ZCCHC24 RXRG SPIN2B TCL1A FAM131B CCL5 RELN NLE1 TNFSF13B DACH1 VARS1 NPW SH3BP5 GGH TMEM236 FCGRT JCAD DKC1 LYPD1 ZSCAN31 CCN1 MITF SLC43A3 OXGR1 EPHX4 EPAS1 WDR45B PLEKHH2 ZFPM2 FOXO1 RARG PTK7 PLN KLK12 TGIF1 CD34 SERTAD4 SLC29A1 ZNF74 GPR183 FERMT2 IGLL5 SLC35D1 MBOAT1 NACAD KIF5A CXCR4 NELFCD PEX5 RPP21 SHH CD247 CXCL16 GNAZ ACTG2 TMEM175 MAP2 GNG7 CRYBG3 FABP6 EML1 SEPTIN1 SCUBE2 PAX5 ACKR3 TLCD1 USP51 CD22 LRRTM1 TUFT1 LPCAT1 AK5 DDIT4 THEMIS2 SLC4A11 CD37 TCAIM TMEFF2 JAK2 PDE2A PRKAR2B CXCL12 HTR1D MSI2 CBLN2 CRYBA2 REN CXCL11 KLF2 CASQ2 FMNL1 TXNL4B NTMT1 SUSD3 TSPAN5 BCAT1 CTNNA3 PBX3 RHOF TRIAP1 EXOSC5 BAIAP3 FCER2 LDAF1 SP5 GOT2 HMGA1 EMCN LRRC1 BEST4 MAFB EPHA1 NHERF1 SNCA ARHGEF15 MAPK4 CYP2S1 SPATA18 MCC CHRNA3 KCNN4 PSMB5 CERS6 KRABD3 XCL1 ARL4C MAP7D3 KRT6B TNFRSF10B URB2 TGM2 CST1 PKD2 CYRIA RSPO2 ZC3HAV1L GABRP UNC5C MYB VCAM1 LCN15 KCNN3 TRAPPC6A CERK RGS10 PRKCB ITK ALG3 AMPD1 FCMR RASGRP3 RUNDC3B RYR3 CHI3L2 IL12RB2 LAMC2 MAL DHRS11 RYR2 SFRP1 ASPHD1 HEPHL1 PDE1B PLCG2 SLC35B2 IFT56 FOXD3 TNFRSF12A LAYN S100A2 ZDHHC2 ADGRL4 TRAF5 ZBTB39 WWTR1 ZNF132 GALNT4 C17orf100 RTL5 TMEM9 STAG3 FNBP1 DUOXA2 ZIK1 CNST CALCA ADAMTSL3 SLC2A8 STXBP6 SCG3 QTGAL ETFDH TTLL4 PIGC GIMAP8 SULT1A2 YAP1 JPH2 TNFRSF13C APLNR SOCS3 PPP1R1A CCL21 NR5A2 PLA2G2D FOLR1 SCIMP SORBS1 SLC25A34 UGT1A6 SLCO1B3 GPC5 SYT11 FGFRL1 SHANK3 ATCAY TCF4 VSTM4 ZDHHC4 MAFA COL15A1 FNIP2 KRT23 SPTBN4 TRUB2 STK17B TBX4 ZNF671 CASS4 NOB1 KEAP1 THBS4 MAP6 PLPP2 USP5 ARHGAP45 PTPRR TMOD2 CIITA BARX2 F10 FBXL4 CNN2 KIFAP3 MRPL17 PALM2AKAP2 ARHGAP27 PDE6B PEX10 PAX9 MAN1C1 TMEM161A GAR1 EVL CHGA S1PR1 TIMP3 SLC44A3 ANKRD22 TEAD4 ABCC8 AMACR CADM3 CCL14 CDC25B ZNF483 PA2G4 LRRC17 S100P DHX40 CLDN15 EGF RHOH DENND5A FAM184A FCRLA TRIM27 KRT17 FGL2 NECTIN4 COMT SLC4A10 LAT HMGXB3 FGF19 CAPG FKBP5 GPD1 MAMLD1 CD302 SEMA3D RASA4 MSN CD40 NAALADL1 MIF SDC1 GIMAP1 TPH1 TLR2 ZNF521 CCNI2 SFRP2 DNAJB4 CA11 TP53INP2 SLC2A5 ETV4 HTR3A REG1B LY6G6D TINAG OVGP1 CLU TESMIN GABRB3 PER1 SBSPON IRAG2 UNC13A ABCC10 RIPOR2 FHL1 SULT2B1 TSPOAP1 DUSP1 ZNF493 LGR5 KIR2DL3 CRYAB STRIP2 FAM117A RAB3C CD46 EDN3 CD163 P2RY10 IRGQ ACTL10 PIK3CD CACNA2D1 MEDAG TMEM63A ADGRF5 HIBCH SLC40A1 GLI3 ANKRD33B AKR1B1 ST8SIA4 TMEM108 SH3TC2 OSBPL1A ADCY1 ZP3 SLC5A6 GPRASP1 FABP4 KLHL25 TNS1 TFAP4 FGD2 P2RY12 MATN2 PGM5 RAMP2 PDZD4 SNX22 RGS2 POLR3C MAP4K1 LGR6 CFAP298 C1orf21 PTGIS DOK7 DOK3 AP1S2 GLP2R CDO1 SELL CSRNP1 C1orf162 PCBD1 FMO2 PTPRM FZD9 TSC22D3 NQO1 TLR4 IRX2 ZDHHC15 PCDH12 C16orf89 LRATD1 GNA13 FAM174C SSBP2 AHCYL2 DIPK2B HCST PLAC9 TNFSF8 KCNIP4 SYNE1 MACIR NCAM1 NTM ARHGAP25 APEX1 CHDH ZNF382 LIMS2 DIPK1B ANXA3 CD72 MAP3K3 TUBG1 REXO2 SOCS1 ITGB4 CCN2 PRKCH BYSL PTH1R AOC3 TOP1MT B3GALT6 HSPB7 FNBP1L PCDH7 FXYD1 GRHL1 COLEC12 FSTL1 VPREB3 OBSL1 ARHGAP30 RTL10 TLCD3A CYLD IKZF3 TRAP1 WDR77 LVRN FGB OGFRL1 TSPYL5 ME3 GNA15 DBP PIEZO1 XPO5 ZSCAN18 IL16 RASAL1 PES1 BOK TUB CLEC14A ARHGAP22 WSCD1 KIR2DL4 MYO1G GALNT12 NIBAN1 PCDH9 MAMDC2 SCN4B FLI1 OLFML1 FXYD6 JAZF1 CXADR ARHGEF39 TFB1M PLBD1 C16orf54 MDGA1 NRROS PDZK1IP1 MSX2 VSIG4 BRME1 DISC1 ZNF670 CFB RYR1 ZAP70 CYTH1 LYVE1 P2RX5 CD6 EPHB6 IL20RA SHROOM4 MAOA RBM38 ASPA BIRC3 LRFN4 PPP1R18 MTFR1 CXXC4 DTNB SNX29 RTN1 EVA1A SLC37A3 KAT2A DPT SVEP1 CCM2L HDAC2 WIPF1 SNAI2 ARSL TRIB3 CD3G TRPC1 MID1IP1 OSR2 TF CLIC3 ST8SIA1 HAS3 ATM ZNF667 GP2 GPM6B CARMIL2 C2CD4B SLC48A1 ARHGEF6 INSYN1 HHEX P2RY1 LFNG GLTP CD84 TNFAIP3 NSUN7 PRR5 GTF2F2 MMRN1 AKAP12 FAM171B CERS4 EFHD1 BLK GSTM2 RCN3 SOX5 VEGFD GNAO1 ITGA6 IRAG1 MARCKSL1 SULT4A1 TRIM16 CACNA1C SMG7 NLRP3 CLEC2D TCEAL2 LRRIQ4 HAPLN1 HAND2 RAPGEFL1 POLR1C GCN1 GIPR FAM78A CCT4 CXCR5 ALOX5 ITIH5 RETNLB CEMIP CC2D2A SORCS1 CXCL2 BANK1 DZIP1 ANKH ASPN RAB27A KLK7 GREM2 E2F6 VWC2 COL13A1 SLC7A8 METTL24 HLF ADAMTS16 SLC6A14 CYP4X1 FAIM CNGA3 RUBCNL CD96 CEBPD S1PR3 CTSW ARHGAP9 ERG NPY CEP85L TMEM100 PIEZO2 CCL8 SNAP25 PPP1R14A F8 HERC3 TMEM147 NXN XRN2 DNAJB1 EBF1 PSD CD1C NCF1 FOXQ1 ODAM IQANK1 DGKA SPNS2 CD8A MCCC2 EXOSC7 TNFRSF11B PREX1 AMOTL1 PAMR1 ADAP2 GPX2 EPHA7 KCNG1 LCK ITM2A HHIPL1 NLGN1 DOCK10 TXNRD3 SHC3 SLC28A3 LARGE2 EPHA3 ATIC LRRC7 KLK6 PIK3R5 ATP8B2 TASL VSTM2A F12 PPM1K HTRA3 H2AC25 PCDH10 GNB4 NOMO1 CTSF HCLS1 ACER2 CA9 RMDN2 MAP1B FCRL1 FHL5 AQP3 MS4A1 CALCRL PAM16 CLEC3B STRA6 TSPAN12 EVC2 R3HDM4 DCUN1D3 APCDD1 SOX7 ATP1A2 SLC24A4 IFRD2 SCN9A AGTR1 IGSF10 LRRC19 STOX1 DCLK1 DDR2 PLEKHG4 TMEM67 THG1L SETMAR RAB15 SCIN AQP7 FGD3 PI4K2A LTB PAG1 BBLN KLK11 CLDN11 ANKRD12 VWDE DPP6 NUTF2 NEXMIF ADGRG1 GLCE FAM107A GIMAP7 ADGRD1 SLC17A4 ZDHHC9 MS4A12 POFUT1 INTS5 TBX3 SI CSRNP3 BRSK1 TKT GPC6 PDF MPV17L NR4A3 HSPH1 RET CALY SOX8 SH2D3C WNT2 PLCB4 GPR143 ITGA7 ADGRB3 IRF8 RGMB TBC1D16 GNG2 PTPRZ1 HTRA1 RASGRP2 LRP11 SNTB1 SGCE C3 SRGAP2 PRPH IDH3A AOX1 CLDN1 EEPD1 A4GALT XCR1 BMP6 MSANTD3 DOCK4 PRKG1 GABRB1 VIM EEF1AKMT4 BOP1 LARS2 ANK2 TNFRSF13B CIPC CFH EFTUD2 CXXC5 PKIB KCTD20 STON1 EPHB4 DPCD C11orf96 THEMIS DGKG CRIP2 PRELP BOD1 UNC5CL ZNF135 ZBTB9 WNT2B ABI3 MGP HYCC1 L1CAM RGL1 IL23A LONRF2 MPDZ ENTR1 SLC11A2 PKP1 GALC MYOC HSPA12B DUOX1 CLEC17A AFF3 KIF1A PNCK FGF9 PTPN6 REEP6 PERP PDGFD SNRK PCOLCE2 SH2B3 ARL14 RIN1 TTYH3 CXCR3 PGAP2 GAS1 ATOH8 EPHA5 CMTM8 HCFC2 ARMCX2 FLRT2 CKMT2 IL6ST GEM BCL2L1 AKR1B10 CYP4F2 RECK PRKG2 TTN PTGER4 GRHL3 GRB7 TRMT5 IFITM1 APC2 SEMA3G PF4 CD19 CDK7 TRMT1 QPRT USP3 PLA2G4C CFAP251 DCN ETS2 RIMS4 BCAR3 ACAT1 TET1 DNAAF9 PVRIG CLMP BEND5 HLA-DQA1 SLC16A12 ZBTB16 ART3 FYB1 GDF15 NKD1 RMND1 DYNC2H1 JAM3 PIWIL2 TSPAN7 SLC4A2 CD27 RASGRP1 CHRDL1 LCP1 PSMG1 SMAP2 CNKSR2 LY9 REEP2 SCG2 ACSL6 TCF7L1 ZNF581 CD69 SGCG ELN LAMA4 CSMD1 FBLN5 SERPINB1 NBPF19 SULT1A1 KCTD16 FEZ1 TSPYL2 AQP12A BCAM SMAGP MSLN GNG3 ITPR1 CILP SLC16A4 KCNB1 CD48 ENPP5 INTS6L AMMECR1L MELTF NAALAD2 TACSTD2 CBX8 LIMD2 CAD GPAT3 RAI14 FGF2 ECT2 NFKBIA DAAM2 DUOX2 CRYM SCN11A RNF150 AP3B2 PJA2 FOSL1 UGP2 CCR7 WDFY4 TTLL7 LEMD1 RORA BCAS4 GLI1 FLT3 RAE1 RAET1L ARHGAP15 CDKL1 PHLDA2 NR1D2 REPS2 ABCA8 SRPX2 PSTPIP1 PLPP3 SERPINF2 MAGI2 FCGR2B TNFSF12 PGM2L1 OTUB2 USP44 MET LAG3 PLPPR2 RELL1 FRZB ARHGAP10 KCNK12 ADGRB1 FAM110D SV2A METTL1 RDH5 PREX2 DPEP1 SAMD5 BTK ABLIM1 TPM2 CLIP4 NCOR2 MEF2C DCHS2 CCNYL1 TRMT6 LMOD1 KLC4 KLRK1 GGA2 NBEAL2 PHETA1 MRPL36 SPMIP5 CLEC4G POLR1B MFAP4 DHX37 POSTN ACAP1 NDRG4 FUZ ACTC1 RCN1 MOXD1 IPO7 MEIS2 DNM1 SAMD8 STX11 RAB37 BMERB1 HOXD10 FBLN1 SHISA3 PEAR1 COA4 HUNK ELAPOR1 GSTO2 ADAMDEC1 WAS EDIL3 FOCAD NOS1 PIGP CYP24A1 FAT1 AVEN ZNF831 ZDBF2 PLAGL2 ACSS2 PRNP FCRL2 MAP7 MEOX2 TOMM34 POU2AF3 TRIM29 WDR74 ENOX1 PRRT2 FOS CD44 KCTD14 POC1B SLC14A1 PEG3 DSE PRSS22 ABCA6 GJA4 VAV1 ZFP36 KLK8 LOX LGI4 PLXNA1 FABP2 SEMA6D ABCD2 GRAMD1A P2RY8 KCNQ5 HOXB8 ANKRD13A PYGM CD3E SLA2 GFRA1 PARP8 GAS7 PRKAA2 CXCL3 PDE7B CEP170 KLHL13 TBC1D7 MGAT4A PHKA1 ETNK1 AVPR1A PER3 AEN UPP1 BMP3 CDC14A ADCY4 RPL12 RASIP1 KRT80 ITGAL SLC2A13 TCN1 TMEM117 BTLA ISLR CEMIP2 SUMF2 ASRGL1 TIGIT ARMC10 WARS2 NAP1L2 GSTM5 ABCC9 DPYD SOX4 PCSK1 PKM POLL LIF CPNE8 MATK APLP1 UNC5D CDKN2B NIT2 ARHGAP8 DNER PARVG NAP1L3 RAB23 PATZ1 GAP43 SEPTIN5 AXL POMZP3 PDXK CA2 CAPRIN1 PKNOX2 SGTB ARL13B ID1 CD109 C12orf56 MBNL3 ADH1B MUSK ZNF593 RBMX CX3CR1 PLIN1 MMRN2 EFEMP1 CPED1 EGFL7 STRAP NEBL RPL36 SARS2 FOXF1 HSPB8 ARHGEF25 CSF2RA CLDN12 SOX9 CDK5 NEUROD1 GZMK TEAD2 PGR FLT4 PRKAB1 CHGB ITGA4 RPUSD4 ST3GAL1 EDAR WASF3 SYBU BACH2 LEPR KCNB2 NRCAM KIAA0319 CDIP1 TBC1D10C CCT5 LPP SIRPG MDM2 CLDN5 SOX17 SLC25A20 CR1 SERPINA3 STAMBPL1 KIF5C BCL2L11 NOTUM ZEB1 LPAR2 SLC2A12 TSHZ2 PTRH1 BMP5 METTL13 ELOVL6 CLDN2 UNC119B FOXF2 RERGL B4GALNT1 PTPRC TNXB GFRA3 CYP3A7 SYT4 CES1 RASSF4 LUZP2 KCND2 REG4 IGF1 PCSK1N BMAL2 TXNIP ANGPT1 GCAT SP140 CD52 STARD8 ALDH1L2 CHN2 ABCA5 IL17REL LDB2 VANGL1 MUSTN1 CNTFR LIFR SASH3 ZC3H12C KCNAB1 CADPS ZXDB CCDC8 TTPA OGN SENP7 SLC37A2 ZHX1 CALD1 PLCL2 SLC5A1 SERPINA5 LEP QKI IARS1 PTPN22 CTU2 CIMIP2C RPAIN NKAIN2 MN1 ZBTB46 NR2C2AP GFPT2 VRK2 CD1E IFI6 ITGB2 TMEM171 IL6R ADGRL2 GNLY NR3C1 ECM2 SYP C17orf78 PTGER3 GTF2IRD1 DCTD PPP1R16B ARHGAP20 ATP2C1 INPP5A SORD LCN2 RCC2 ZSCAN2 CLIC2 CLSTN2 TBX1 GJB3 APBB1 SPINK1 HIC1 NOTCH2 FAAH2 NEUROG3 SLC52A3 PUS10 PALMD CHST4 SEPTIN6 SLITRK4 SHE FAM241B BEND4 ZNF703 MMP17 ZNF33B PTGFR IPO11 SLC2A3 SYNGR2 IL2RB SLC2A6 FKTN USP54 ZNF385D PIP5K1B DHRS3 UST SSPN RASSF10 IL1R2 IFITM3 HLA-DPA1 SCARA3 SERPING1 GPT2 JOSD1 TMEM158 NSUN4 CCNO TRARG1 ATP8A2 PPP2R1B CDH23 IGFBP6 CDH2 RELB OTC IKZF1 P2RX7 NIBAN3 FLNC FAM180A CHD4 SOWAHA CCT3 INTS14 CLEC2B STAT4 GYPC ETV1 CDK14 GPR155 SYNGR1 FILIP1 ADIPOQ PAQR4 AMOT CRTAC1 GUCY1B1 SCARB1 PMP22 ABCA12 MVB12B CELF3 FGF14 TLL1 GPR27 TIGD2 THRSP DARS1 HDGFL3 GIMAP6 MFAP5 ROBO4 HLA-DMB PRPF19 ABCG2 PI15 SERPINB5 RUVBL1 CD83 FAM187A CAPN12

Column: 43018_2024_831_MOESM6_ESM.xlsx-Source_Data_Table_4-Symbol
Genes (139): COL18A1 SAA4 MYL9 PPP1R12B ITGB3 TLR2 FCGR2B IL12RB2 CD40LG FETUB ADCY4 APOH PLCB4 PLCL1 AKT3 GNG11 MEF2C FNBP1 ORM2 RHOJ MARCKS AHSG PPP2R2B ITGAL APOF APOD ACER2 CD3G HDAC5 CD79A ITIH4 JCHAIN PDGFD RHOH PLCL2 PRKCB PIK3CD RBP4 ADCY2 FOS DDR2 ITGAM IRF8 ALB HPR BTK IL6ST LOC102724971 ADCY1 RRAS STAT4 GNB4 PPP1R14A PLA2G2D APOA4 GNG2 GNA13 PIK3CG ITGA1 AMBP GUCY1A1 CD247 ITGA2 C3 ITGB4 ITGA5 ADCY7 RELB S1PR3 APOL1 GNG7 S1PR1 PLCG2 APOA1 APOB PRKCH TGM2 SERPINA1 A1BG COL1A2 ARHGEF6 RHOF PTK2B CLU APOC1 SOCS3 CASP7 PLA2G4D APOE FYN TTR NOTUM COL1A1 APOC3 NFATC1 HPX HDAC9 ITK PLA2G4C ITGB2 SELP FCGR2C MAF CAMK4 APOA2 HNF1A GPLD1 NGFR ITGA6 LPA HDAC2 TF GNG3 VTN ZAP70 ARHGEF15 COL5A3 PIK3R5 LAT SERPINF2 LCK ITPR1 CD79B CD3E ITGA7 AHNAK GC SERPINF1 CD40 C9 ITGAE KNG1 ORM1 COL3A1 ITGA4 AGT GUCY1B1 PON1 S100A8
